Paper: PMC10347842
Gene lists read by software from the paper's tables and supplementary files (Rummagene). Names were converted to human gene symbols, whatever the organism studied; row order is not kept.

Column: 40246_2023_Article_508.pdf-7-Gene
Genes (5): ANXA11, CCNH, CDH23, POLG, RYR1
